Paper: PMC6190924
Source: Rummagene, which extracts columns of genes from supplementary tables. Genes are given as human symbols even where the study used another organism, and not in the table's order.

Column: fphys-09-01413.nxml--Antibody
Caption: Table **3**  Antibodies and target cellsACEAMHARBOLLCASPASE 3GDNFKi 67MAGEA4PROTAMINE 2SOX9STARSYCP3TNP1
Genes (10): ACE, AMH, AR, BOLL, GDNF, MAGEA4, SOX9, STAR, SYCP3, TNP1
